Paper: PMC6964057
Source: Rummagene, which extracts columns of genes from supplementary tables. Genes are given as human symbols even where the study used another organism, and not in the table's order.

Column: 12936_2020_Article_3098.nxml--Combination
Caption: resistance-related sites together, 11 types of triple-locus genotypes (C1 to C11) were observed (Table **3**)  Distribution and frequency of triple-locus genotype combinations in seven An. sinensis populations along the China–Vietnam border296C1C2C3C4C5C6C7C8C9C10C11
Genes (8): C5, C9, C6, C4A, C3, C2, C12orf57, C7
